Paper: PMC5042009
Source: Rummagene, which extracts columns of genes from supplementary tables. Genes are given as human symbols even where the study used another organism, and not in the table's order.

Column: oncotarget-07-26709.nxml--Gene_name
Caption: In order to elucidate the mechanisms of MDR1 modulation in K56**2**  MALDI-TOF-TOF results of the differentially expressed proteinsC1QBPGLO1LGALS1SRIPSMA3HNRPDLPSMA2BTF3PCBP1HNRNPA2B1EIF3I
Genes (11): BTF3, C1QBP, EIF3I, GLO1, HNRNPA2B1, HNRNPDL, LGALS1, PCBP1, PSMA2, PSMA3, SRI
